Source: Rummagene, which extracts columns of genes from supplementary tables. Genes are given as human symbols even where the study used another organism, and not in the table's order.

Genes (10): SLC22A4, SLC22A5, SLC22A7, SLC22A8, SLC47A1, SLC47A2, SLCO1A2, SLCO1B1, SLCO1B3, SLCO2B1
Column: main.nxml--Human_Transporter; main.nxml--Transporter
Caption: From Table 2 and **Table 3**  Number of unique compounds with categorigal activity annotations from the open domainOCT1OCT2OCT3OCTN1OCTN2MATE1MATE2-KOAT1OAT2OAT3OATP1B1OATP1B3OATP1A2OATP2B1

Paper: PMC6438991
